Paper: PMC3221533
Gene lists read by software from the paper's tables and supplementary files (Rummagene). Names were converted to human gene symbols, whatever the organism studied; row order is not kept.

Column: ddr432.nxml--Human_ID
Caption: complete list and details of modifier genes from both screens are summarized in Table **1**  Gene functions of hits from functional genetic screenBECN1HNRNPKCAMK1DCENPETFAP4CCNE2DYNC1LI1GSPT1ETF1SLC35D2KPNB1H2AFZSTIP1NR5A1KIF11KSR1CHD3ERCC4MAP3K1DRAP1L1CAMRPS21MARK1EHD4RpLP0AOX1SDHBGSK3BHNRPLLNVLTMEM49ZFP36ATP6V1FABCG1
Genes (33): EHD4, H2AZ1, ERCC4, CCNE2, ATP6V1F, VMP1, NR5A1, ABCG1, CHD3, STIP1, AOX1, HNRNPLL, ETF1, DYNC1LI1, KSR1, GSPT1, HNRNPK, NVL, MARK1, CAMK1D, KPNB1, L1CAM, GSK3B, DRAP1, RPS21, SDHB, SLC35D2, ZFP36, MAP3K1, TFAP4, BECN1, CENPE, KIF11
